Source: Rummagene, which extracts columns of genes from supplementary tables. Genes are given as human symbols even where the study used another organism, and not in the table's order.

Genes (29): IL13RA2 CASK FANCB PPP1R3F SASH3 DCX MPC1L ATP11C NAP1L2 MCF2 FOXP3 PLXNB3 GAGE10 CENPI MAGEC1 GPR34 ITM2A PAGE2B HUWE1 ARX ARHGEF6 CD40LG SRPK3 PRPS1 TAF7L DUSP9 RBMXL3 PGRMC1 NAA10
Column: pone.0113684.s009.doc-0-Gene_symbol
Caption: of discovery, we considered for replication genes with a significance of P<10−3 (Tables S3, **S4**)  All genes with either truncated tail or truncated product P<1×10−3 for the FM02 test.(DOC)  Click here for additional data file

Genes (7): C1GALT1C1 BEND2 EFHC2 ARHGEF6 FANCB ITM2A NLGN4X
Column: pone.0113684.s013.docx-0-Gene1
Caption: exhibit significantly-positively correlated gene expression. This significantly higher fraction relative to X genes overall (**Table S8**)  Pairs of X-linked genes that are significantly co-expressed. Presented are pairs of genes that are significantly co-expressed, after multiple hypothesis correction, along with the squared Spearman's correlation coefficient (r2) and p-value of a Spearman's rank correlation test (Materials and Methods).(DOCX)  Click here for additional data file

Genes (6): FANCB ITM2A IL13RA1 TMEM35A EFHC2 PPP1R3F
Column: pone.0113684.s013.docx-0-Gene2

Genes (27): IL9R WAS CFP BTK OTUD5 CD40LG CSF2RA CYBB DDX3X PRKX BCAP31 TAB3 IKBKG CD99 IL3RA RNF128 APLN XIAP FOXP3 NOX1 EDA CXCR3 IL2RG TLR8 IRAK1 SH2D1A TLR7
Column: pone.0113684.s014.doc-0-Gene_symbol
Caption: F8 and F9 blood coagulation genes to obtain a final list of 27 genes (**Table S9**)  List of genes in the KEGG/GO immune gene set.(DOC)  Click here for additional data file

Genes (33): GAGE12H TMEM35A PRPS1 ZDHHC15 GPR34 MCF2 SPANXN5 ITM2A NAP1L2 IQSEC2 PPP1R3F IL13RA1 NLGN4X MAGEE1 CENPI ARX CD40LG IL13RA2 GAGE10 MAGEC1 PLXNB3 SRPK3 TAF7L GPR82 BEND2 DCX FOXP3 MAGEE2 CASK RBMXL3 HUWE1 PAGE2B ZCCHC12
Column: pone.0113684.s008.doc-0-FMF_comb_1
Caption: first round of discovery, we considered for replication genes with a significance of P<10−3 (**Tables S3**)  All genes with either truncated tail or truncated product P<1×10−3 for the FMF.comb and the FMS.comb tests.(DOC)  Click here for additional data file

Paper: PMC4257614
